Source: Rummagene, which extracts columns of genes from supplementary tables. Genes are given as human symbols even where the study used another organism, and not in the table's order.

Genes (43): UBR3, SHPK, MS4A6A, ARHGAP19, PPP2R5E, PRKAG3, CABIN1, RFTN2, UIMC1, TULP4, TMT1B, TCIM, FAF2, IMPA2, HSD17B6, OXT, PRAMEF8, SPSB4, PRAMEF20, SSB, SIKE1, OR10P1, RHOJ, DNAJC25, HUWE1, ATOH7, CSTPP1, FNIP2, PTPN9, HSF5, AGL, OR8S1, TENT5D, SRP9, SH2D6, PRAMEF17, PRAMEF7, CHIT1, DNAJC25-GNG10, RNF19A, ZNF487, OPHN1, FAM168A
Column: 1701256_Datafile_S1.xlsx-SupData4_Candidate_orthologs-Unnamed_5
Caption: http://advances.sciencemag.org/cgi/content/full/3/10/e1701256/DC1

Paper: PMC5640379
